Gene lists read by software from the paper's tables and supplementary files (Rummagene). Names were converted to human gene symbols, whatever the organism studied; row order is not kept.

Genes (18): ALK APC ARID1A ATRX CTNNB1 ERBB2 FBXW7 FUBP1 HRAS IDH1 KIT KRAS PIK3CA PIK3R1 PTEN PTPN11 SF3B1 TP53
Column: 41467_2018_4208_MOESM4_ESM.xlsx-Sheet1-Unnamed_2
Caption: and driver mutations (Mann–Whitney U-test, false discovery rate = 0.05; one-sided test), out of **1**  Supplementary Data 1

Genes (9): BRAF CTNNB1 IDH1 IDH2 KRAS NRAS PIK3CA SMAD4 TP53
Column: 41467_2018_4208_MOESM7_ESM.xlsx-Sheet1-Unnamed_1
Caption: Differential selection between driver genes was common. In total, 19% (655/3**4**)  Supplementary Data 4

Genes (123): ABL1 ACVR1B AKT1 ALK AMER1 APC AR ARID1A ARID1B ARID2 ASXL1 ATM ATRX AXIN1 B2M BAP1 BCL2 BCOR BRAF BRCA1 BRCA2 CARD11 CASP8 CBL CDC73 CDH1 CDKN2A CEBPA CIC CREBBP CRLF2 CSF1R CTNNB1 CYLD DAXX DNMT1 DNMT3A EGFR EP300 ERBB2 EZH2 FBXW7 FGFR2 FGFR3 FLT3 FOXL2 FUBP1 GATA1 GATA2 GATA3 GNA11 GNAQ GNAS H3-3A H3C2 HNF1A HRAS IDH1 IDH2 JAK1 JAK2 JAK3 KDM5C KDM6A KIT KLF4 KMT2C KRAS MAP2K1 MAP3K1 MED12 MEN1 MET MLH1 MPL MSH2 MSH6 MYD88 NCOR1 NF1 NF2 NFE2L2 NOTCH1 NOTCH2 NPM1 NRAS PAX5 PBRM1 PDGFRA PHF6 PIK3CA PIK3R1 PPP2R1A PRDM1 PTCH1 PTEN PTPN11 RB1 RET RNF43 RUNX1 SETBP1 SETD2 SF3B1 SMAD2 SMAD4 SMARCA4 SMARCB1 SMO SOCS1 SOX9 SPOP SRSF2 STAG2 STK11 TET2 TNFAIP3 TP53 TRAF7 TSC1 TSHR VHL WT1
Column: 41467_2018_4208_MOESM9_ESM.xlsx-Sheet1-Unnamed_1
Caption: Driver genes were defined using a recent study by Vogelstein et al1**6**  Supplementary Data 6

Genes (7): APC BRAF CTNNB1 IDH1 IDH2 KRAS NRAS
Column: 41467_2018_4208_MOESM8_ESM.xlsx-Sheet1-Unnamed_3; 41467_2018_4208_MOESM8_ESM.xlsx-Sheet1-Unnamed_6
Caption: of greater selective differences between genes than between different residues within a gene. 12% (306/2,**5**)  Supplementary Data 5

Genes (10): APC BRAF CTNNB1 IDH1 IDH2 KRAS NRAS PIK3CA SMAD4 TP53
Column: 41467_2018_4208_MOESM6_ESM.xlsx-Sheet1-Unnamed_1
Caption: ( > 1% of non-synonymous mutations) in nine genes: KRAS, BRAF, NRAS, IDH1, IDH2, TP5**3**  Supplementary Data 3

Genes (18): ALK APC ARID1A BRAF CTNNB1 ERBB2 FBXW7 FUBP1 IDH1 KIT KRAS PIK3CA PIK3R1 PPP2R1A PTEN SF3B1 SMAD4 TP53
Column: 41467_2018_4208_MOESM5_ESM.xlsx-Sheet1-Unnamed_2
Caption: the causal channel would be indicative of a mechanistic relationship. Indeed, we found that **2**  Supplementary Data 2

Paper: PMC5945620
